Paper: PMC9523411
Gene lists read by software from the paper's tables and supplementary files (Rummagene). Names were converted to human gene symbols, whatever the organism studied; row order is not kept.

Column: mmc6.xlsx-Supplementary_table_18-Table_S18_The_prediction_of_functional_changes_for_genes_with_raccoon_dog_specific_amino_acid_changes_by_using_the_PROVEAN_method_related_to_Figure_4
Caption: did not find damaging effects in the amino acid changes in the domain regions (**Table S18**)  Table S18. The prediction of functional changes for genes with raccoon dog specific amino acid changes by using the PROVEAN method, related to Figure 4
Genes (20): AKAP1 AXIN1 CCL20 CDH17 CSF3 EZH1 FGD2 HERC6 HIF1A IKBKB IL25 NLRX1 PRKCD RNF216 SMC4 SNX25 STAT4 TDRD6 TRPV2 ZP3
